Source: Rummagene, which extracts columns of genes from supplementary tables. Genes are given as human symbols even where the study used another organism, and not in the table's order.

Genes (8): BCORL1, KMT2D, KRAS, PDS5B, POT1, SF3B1, TET2, TP53
Column: CRIHEM2024-7913296.nxml-Table_2-Diagnosis

Paper: PMC11380716
